Paper: PMC10017515
Gene lists read by software from the paper's tables and supplementary files (Rummagene). Names were converted to human gene symbols, whatever the organism studied; row order is not kept.

Column: 41587_2022_1520_MOESM8_ESM.xlsx-Figure_1c-Unnamed_1
Genes (1068): GSR KDM5D GRAP2 MAFB ARSA DMTN TLR6 B3GNT8 B4GALT5 BID LTB4R LTA4H DUSP6 MAP3K4 IL2RG ZFAND5 MZB1 LIMK2 IL18R1 MRNIP GALNT10 MLLT11 RSAD2 NCOA5 SOS1 PIK3C3 SLC15A3 LEPROT SNX9 KIAA2013 GBP2 TMEM140 MYO18A GPAT4 SMPD3 POTEE ANKRD10 PRDX6 PLPP5 PPP1R9B HIF1A GTF3A BAIAP3 GMCL1 GRINA CXXC5 TIGIT RGPD1 GNG11 MAPKAPK2 PF4 NDST1 STAB1 KLF9 EGLN1 TRIM22 SELENOF TET3 SLC25A37 MT-CYB TAF10 CD177 ACAP1 TSPAN2 ARHGAP26 CD38 DOK1 CPT1A RANBP6 CCDC92 HSP90AA1 CDC42SE1 TTC3 NGRN ZC3H7A APBA2 CLEC10A BTG2 CRYBG1 JMJD7-PLA2G4B PATJ HLA-DRB5 KRT72 TRAPPC5 MYL4 REV1 SECTM1 ZNF33B BBS9 STMN3 DGCR8 PPIF MT-CO3 C16orf54 FAM168A MLKL N4BP1 NBPF26 CIB1 MYLIP RBM14 FUT7 FAM153A UBE2D1 PTPN18 AQP9 ARHGEF2 ADAMTSL4 AKAP10 IL1B LGALS9 TTC38 SPOP TFEB SF3A3 CC2D1B FBXO41 LILRA6 KLF4 CCDC159 FLOT2 SLC7A7 PLA2G4B CBFA2T3 CHD3 MYBL1 EML6 NEMF ZC3H14 IGLL5 BRD8 GAS7 CARS2 LLGL1 GABARAPL1 MAN1A1 MINK1 MPZL1 XAF1 ARRDC4 DNAJC8 CACNA2D2 PATL2 PGPEP1 ABHD2 HIPK2 FTH1 CPNE3 ILK SERF2 EMP3 FASTKD4 RNASET2 DGKQ TBC1D2B KIFC2 IRAG1 H2AC6 SZT2 CASP4 ADISSP TAGLN2 CNOT2 YWHAH ARHGAP31 EMC3 IRF4 APOBEC3G PDK4 EHD1 BIRC2 VHL RIPOR1 GPR108 TP53INP2 CEACAM6 BRPF1 CAPS DDX39A NUAK2 PDZD8 RGS3 SLCO4C1 LETMD1 ZNF592 CNOT11 HSPBAP1 PFKFB2 MAPK1 ASPH NRBP1 MCUB TPCN2 SH2D3C AVIL RNF44 SAFB2 LMBRD1 CDS2 IL32 TMEM176A KDM5B CACNA1I SAMD3 SH3BGRL3 PIK3IP1 NCALD FCRL5 SLC27A3 CTNND1 FADS2 LRRC75A CPSF7 SNX18 CAST PAF1 BPGM IKBIP TGFA TBL1XR1 ITGA2B CFLAR SULT1A1 RASSF1 PDK1 RPL9 PID1 CAPN15 LPCAT1 C3 EPN1 ERLIN1 RAP1GAP2 MICAL2 WDFY2 RNASEL BLOC1S6 POLR2J3 TUBB4B HDC KREMEN1 GZMA TCL1A HAVCR2 PSMB4 MPPE1 CREBRF TRADD CLC SERTAD2 NRGN TPCN1 DMXL2 MS4A6A H2BC21 ABCA7 PIGK KYNU MBD2 GATA3 PI3 SLPI SYTL2 ERGIC1 CCDC85C SLC2A6 AP1S2 TMCC2 CASP3 SSBP3 AGRN USB1 ANXA5 OSER1 HSPA1A PLXNB2 CCR5 USP3 NBPF8 CMTM2 MAP3K1 RFX1 TRIM27 MAP3K7CL CLEC12A HMOX1 OFD1 PTGER2 LONP2 PCID2 FBXO7 AZU1 GPAT3 PDIA3 CAMKK2 SETD3 HSPA1B LILRA1 THADA CD36 PDZD4 PPP1R18 CNTNAP3 NAPRT AFAP1 RASGRP2 BICDL1 BBS2 SLC12A9 SHARPIN TAP1 CHI3L1 GLTP YY1AP1 TRPM6 FES SNRPD2 PLB1 EPHB6 MDM4 MT-CO1 TMEM50B UBXN11 PSME3IP1 MIMS2 CSGALNACT1 SIRT2 GPR183 HDAC9 TRAM2 PABPC4 COQ8A JCHAIN RNF10 SLC25A20 LTF DSE DLST DNASE1 NOL4L GBA2 MAF SH3BP1 EEF2 FCGR1A B3GAT1 EAPP RFFL UTY TESC MZF1 HAUS4 AHNAK AKAP19 MTMR3 OSBPL5 CFD LMO2 MPP1 NRBF2 GPBAR1 NACC2 LIPA ACADVL PSMB8 NAIP RIGI SUCLG2 HPSE LINGO3 C3AR1 CSF2RA DNAH1 STXBP5 RGS18 MAX USP20 CAT DOP1B PHC1 EXOC1 ARPIN DHRS9 WDR73 DENND3 CRCP REC8 F13A1 MAPRE2 UBB SVIP HPS5 LIN7A SH3YL1 ARHGEF12 WDR59 TBC1D9 FBXL16 PRDM2 HPS3 TLE4 UBE2R2 IL18RAP TCF25 ZSCAN18 FAS LIMK1 RASA4B ZNF800 NLRP6 SMARCE1 ALOX5AP S100A10 KIAA0319L AP3B1 DPY19L3 ECPAS JADE1 NPIPB13 SH3BGRL2 VAPA CDK2AP2 SLC12A7 F5 HSD17B4 PCED1A ZNF76 SMC4 EVI2A WLS SMG5 OXA1L CYTIP CDH23 NT5C3A TXNDC5 ARID3A NFRKB WDR6 F11R MYO1G DCTN2 LLGL2 JUP ENC1 IVD PPP1R12B TTC31 MAN2C1 KLRG1 C12orf57 LRIG1 SCPEP1 DEFA4 PFKFB4 HCAR3 STK4 PLAC8 TSC22D1 CHORDC1 MAPK14 CCR7 PDCD4 RBBP5 MKI67 UPK3BL1 PLBD1 TTC16 FHIP2B MS4A7 SLC43A3 NTNG2 BTN3A1 VIM NR4A2 TMEM164 CD86 SGK1 SH3TC1 C1orf21 TBC1D8 CWC22 SEC22B NSG1 COX7A2L UBC ROCK2 P2RY10 CST7 TRIB1 ATP5F1E ABL1 PPP1R15A SERINC3 RSRP1 UVSSA ADRB2 SLC31A2 PTGDR2 MRPL10 MKRN1 C10orf105 TMOD2 RGS2 SMC5 ATP2B4 AP2A2 ANAPC5 GPRASP1 FAM13A RNASE6 OSTM1 SMIM7 SRC SORBS3 ARSG GASK1B COX5B CRISPLD2 CAPRIN2 SESTD1 GZMK HSPA6 RHOT1 DEFA1 GBP5 ETS2 SENP7 ITPR3 NUCB2 ZSWIM6 NFXL1 ARFGAP2 APOL1 NPRL3 H6PD TRIOBP MLC1 GGA1 CRIP1 IFIT2 PPIG RNF126 RAD54L2 EOMES PDLIM2 MT-CO2 HSDL2 CYREN CD300C CIDEB CYP27A1 ASNSD1 TARP ACOX1 CD59 CCL4 SBNO2 KLRF1 FLCN RHOQ LDB1 RIN3 NECTIN2 MXRA7 SCRN1 ZFP36 FKBP15 MPO RRP12 BPI KCNN4 ERN1 AMD1 GIMAP7 SYNE3 RESF1 SUN1 CD101 RHOB SLC31A1 ZNF683 ECHDC2 MKNK1 DNAJB2 FDPS CEACAM1 PACS1 C4BPA CCL5 RHOU FCGR3A TIPARP IER5 SARM1 AP2A1 MPI CDKN1C SLC38A5 CEP43 HNRNPD NOMO1 RAB44 IFITM1 TFIP11 ZNF385A CCND1 FCMR NUCB1 MS4A14 EIF4E3 ITM2A DNTTIP1 APOL2 CTNNB1 PSMA7 TMEM43 COA1 GK MDGA1 CYB561D1 CA2 IQGAP2 PIK3R6 NSFL1C SNX2 S1PR5 NFKBIA PFKP MTHFD2 MT-ND4L HVCN1 LDLR SLTM FHIT ALPL HNRNPA2B1 DSC2 TLR7 SH2D1B CELSR1 FBXO9 ZNF266 TERF2IP APOBEC3B ENO2 IL5RA ZNF107 GFUS MGAT4B KIF21B DEFA3 POLR2A ELANE SPIDR PLEK DDX11 VPS37B PGM2 RNF40 SLC15A4 SLFN13 GUK1 PIGT NPIPB3 SIGLEC10 FCRL3 CEP19 PSMA1 IL2RB ADGRE5 FCGBP MMS19 HEXA CNP SELENOW PSMD6 MMD TRAF1 ERCC1 MCEMP1 ARHGEF40 PARP14 B4GALT1 SETD6 SLC37A3 TUBGCP3 SIPA1L2 PRSS33 ADRM1 TMEM120A ECE1 IFI44 CLMN CPPED1 DHRS13 CCND3 EPHA1 CD180 USP53 CNST GAPT HK2 TCP11L2 ERICH1 POU2F2 SIGLEC1 EIF4G2 RBM3 ISCU KCNQ1 OGDH MX1 GRK5 CD40LG COL6A2 LSG1 SLC7A6OS TPST2 HLA-DQA1 RNASE2 GBP1 TMED8 ACAA2 MTHFR IDH2 IL24 PPM1F SCO2 AHCTF1 FUCA1 ALAS2 ABCG1 TRIB2 CHMP7 PTGS1 COMMD6 ATP2B1 PPTC7 MIGA2 MCTP2 TGFB1 ORAI2 SHC1 COX7C RBM38 CD300A ENG SLC5A3 SLC16A7 OSGIN2 SEMA4D DUSP2 CPD FAXDC2 SIPA1L1 UBE2Z LRRC37A2 CENPT PFDN5 ING5 TULP4 NKX3-1 RPL39 PVRIG ESYT2 CCDC85B ABCA1 SLC22A4 LRRC4 KANSL1 SDHC SULT1A4 ACSL1 ZNF638 MYADM C4A TSPAN32 L3MBTL3 NUP62 CYBRD1 RSAD1 HBM COG5 JMJD8 GSTM1 PPP1R3E PCNA USP10 TUBA1B INTS6 SLC29A1 ESRRA KHDC4 NBPF11 LOC102724594 TENT5A CIMAP1B FEM1A GOLGA2 CAMP CES2 ADAM15 NUP43 PIEZO1 GRAP ZNF600 INPP5B CD44 TAF2 KAT2B ATP6V0A2 PPM1A ABCB1 JAZF1 TUBA4A SUB1 BTNL8 PPP2R5A AP5B1 SH3D19 SLU7 SSR4 LPCAT3 GPCPD1 PRF1 KCNJ2 CHST2 CCDC69 TLR2 GABPB1 TTLL4 ANO9 CCR3 MAF1 NUDT5 TSPAN14 EIF2AK1 CDK5R1 SETDB1 TRIM69 JMJD1C TREML2 NDUFA1 TRABD2A PRRG4 CTSA CORO7-PAM16 PIGB SLC25A29 SETD7 PAXX TMTC1 HLA-G MARK3 GSK3A HADHB PCNX2 HRH2 MYOM2 CD24 IFIT1 AEBP1 RASA4 RNASEH2B ZC3HAV1 CMTR2 FAM219B B2M PAG1 PLCG1 SLC66A2 HIF1AN PBXIP1 UNC119B GATA2 SPG11 TRIR CXCL8 SPRYD3 AP4B1 CARMIL2 CCDC57 COL18A1 MBP DEPDC5 SUPT20H H1-0 ATN1 PTEN UBE2L3 SREBF1 PSTPIP2 RAB31 NASP PRKD2 BAG1 THRAP3 TUBB1 LGALS3 PCIF1 OTOF PGGHG PFKFB3 VASH1 ABCF3 NAGK POLE MINDY1 LOC400499 SLC38A2 ARSD C3orf62 PRR5 LARP7 SLK RAB11FIP1 SPATA20 ID2 MTX1 RABGAP1L PSMD1 ITPK1 ALAD GSE1 IGSF6 SACM1L OLFM4 GZMH ANAPC1 ANXA1 ZNF865 GSTM2 GDPD5 PHACTR4 UBE2O CORO7 AGER SECISBP2 MED25 BCL6 C2 FOXJ2 ZNF384 TXNDC12 HGSNAT UAP1L1 TRIM8 FCER1A ZC3H15 PPT1 UPF2 MMGT1 VPS8 NSMAF GATD1 TNRC6A HIVEP1 CRNKL1 MLX PEAK3 MYL9 TCF7L2 IL1R2 STX11 MANSC1 MT-ND5 CYTH4 BLVRB CCR4 PHF19 PARVB SLC5A10 CLN6 DGKZ CEACAM8 IGF1R LGALS2 APBB1 INTS5 MYO5A DUSP3 GP1BB DCAF15 CD274 UBE2A UBA52 SPG21 B4GALT3 FCRL6 ITM2C NCAM1 INPP5D SIGIRR ICAM1 TAGAP KCTD5 LPIN2 UBXN2B RFX2 PLAGL2 LMNA RAD21 KRAS TPM4 HIP1 ADAM17 KATNBL1 NBPF15 PLD4 PPP5C CLSTN3 LYN ARMCX3 TNRC18 TSPOAP1 LEMD2 GMPR FHL3 TOB2 SEC11A SH3GLB2 CXCR4 BRD4 SIAH2 DOK2 SH2D1A XPC OAT TP53I11 MAGED2 MID1IP1 CTSO SREBF2 SNX30 SETBP1 FCGR2A DBI MRPL42 SGPP1 ATP6V0C ASCC2 PCBP2 DDX56 TFRC EEF2K CDK14 SH2D2A ADAM19 HLA-C HLA-DQB1 POLR2J2 KLRD1 SHISA5 TSPAN18 TAGLN CD33 HCAR2 LSS RNF187 ENAM SLA SELL IFIT3 PDPR NIBAN2 NID1 PEX6

Column: 41587_2022_1520_MOESM4_ESM.xlsx-Transcriptomics_CI_values-Unnamed_0; 41587_2022_1520_MOESM4_ESM.xlsx-Transcriptomics_P_values-Unnamed_0
Caption: associations to the multi-omics and clinical features, respectively (Supplementary Tables 4–6 and Supplementary Data **2**)  MOVE t-test, adjusted P values and effect sizes
Genes (1037): ASNSD1 RHOU FCRL6 ASPH TBC1D9 SLC29A1 KCNN4 CBFA2T3 TUBGCP3 MICAL2 IGLL5 DHRS13 ZSWIM6 MID1IP1 GBA2 TUBB1 USP10 MLX LPCAT1 RGPD1 IL2RG MYO1G OLFM4 BICDL1 GDPD5 TBC1D2B RASGRP2 CDK5R1 USP20 ARRDC4 AGER CYBRD1 LIN7A PPT1 PDIA3 UBXN11 XPC DCTN2 TFIP11 GPAT3 NUP62 STK4 AP1S2 MTX1 CLMN CCDC85C SLC31A1 FEM1A TLR2 PIK3IP1 SSR4 MT-ND5 LILRA6 H6PD ANAPC1 GPR108 ICAM1 ROCK2 APOL1 CD40LG NSG1 MBD2 ARHGAP31 RASSF1 DGKZ MAF1 NACC2 AP5B1 HBM PAXX SETD6 RNASET2 NKX3-1 KLRG1 PLB1 KREMEN1 KCNJ2 CES2 APOL2 ABHD2 LPIN2 PTGER2 F11R LRRC37A2 CD177 B3GNT8 SLC25A37 EPN1 PDZD8 PPIG SLC12A9 RGS18 CST7 INTS6 PVRIG JAZF1 SMPD3 CAPN15 TIPARP DEPDC5 RASA4B ADRM1 MRPL10 KLF4 SELENOW SH3BGRL3 H2BC21 VAPA BIRC2 FCER1A AFAP1 UBE2R2 INTS5 SECTM1 AGRN CLN6 GMPR INPP5B PPP2R5A MPPE1 SIPA1L2 IL18R1 SLC7A6OS SETD3 ARHGEF12 SLPI BLOC1S6 HLA-DQA1 COL18A1 CAMKK2 FCGR3A MINDY1 KAT2B SLC38A2 MBP PARP14 NBPF15 FADS2 DMXL2 IVD GSK3A ALOX5AP GGA1 FES OSGIN2 USP3 SH3YL1 TMED8 RAB31 RNF10 CRNKL1 CELSR1 SHC1 NDUFA1 HEXA PTPN18 HSP90AA1 CIB1 ATP6V0A2 ARSD GAPT AEBP1 CA2 NFKBIA TMEM176A PLXNB2 SMC5 JCHAIN OTOF MYL4 ENG TGFA OGDH OSER1 ARHGEF40 SIGIRR MZB1 RNF40 CCL4 MKNK1 ETS2 UBC YY1AP1 RAD21 CDKN1C GFUS HLA-C PFKFB2 RASA4 PCBP2 EPHA1 RRP12 NR4A2 S100A10 PTGS1 MDM4 SMIM7 CMTR2 CD24 AQP9 NTNG2 HSPA1A CCR3 ZNF600 CTSO EHD1 TAGLN GRAP2 SH3BGRL2 KLRD1 SEC22B CPSF7 S1PR5 MS4A14 RSRP1 COL6A2 KIAA2013 FHL3 PCNA TLR6 PCID2 LYN TP53INP2 CRCP MLC1 CENPT NASP MYL9 DOP1B CD44 DUSP3 H1-0 SELENOF ANXA1 FAM153A HLA-G TUBA1B BCL6 CNTNAP3 MPO CHI3L1 JMJD7-PLA2G4B C1orf21 MAP3K1 PRR5 P2RY10 ECPAS TXNDC12 ALPL FCGR1A MTHFR TSPAN18 HIPK2 ITM2C GATD1 AHNAK MAP3K4 MAPRE2 MRPL42 RHOB SPRYD3 CEACAM6 ANKRD10 BBS2 KATNBL1 SLC5A10 CHORDC1 FHIT MAGED2 TRIOBP FDPS BPI PFKFB3 GPRASP1 ARHGAP26 GRINA LTB4R ALAS2 KLRF1 CD101 NOMO1 ORAI2 CPT1A REC8 MKI67 ENC1 VASH1 SLC16A7 PLPP5 NPIPB13 NAIP CCND1 UBE2Z SEMA4D ITGA2B CTSA SLC31A2 OSTM1 PAF1 LMBRD1 HSPA1B TERF2IP MT-CYB PPM1A UPK3BL1 ZC3HAV1 MAP3K7CL TMEM164 CAPS CLC CDC42SE1 PID1 RNF126 GSTM2 TSPOAP1 MARCHF2 KANSL1 LOC400499 TMCC2 CCDC85B SOS1 MZF1 UTY AP3B1 ELANE ABCA1 SVIP PRDX6 PTEN LMO2 MINK1 FKBP15 ESYT2 KIFC2 TENT5A RBM38 HRH2 MAN2C1 VPS37B MIMS2 TUBB4B TRADD AVIL MPZL1 ARID3A NAPRT TMEM43 RNASE6 UVSSA CHST2 MANSC1 GPAT4 OFD1 ADAMTSL4 ZFP36 TAF2 SH3D19 PSMA7 LETMD1 PGPEP1 DEFA4 SUB1 KRAS MED25 PIK3R6 F13A1 UBA52 CCDC159 SIRT2 SLC38A5 IRAG1 ITPR3 LMNA ANXA5 TMEM120A GASK1B SETD7 ZNF638 SIGLEC10 HMOX1 PBXIP1 OAT GALNT10 TNRC6A SIAH2 ENAM SUN1 C4BPA MAPKAPK2 EEF2 EGLN1 JMJD8 DNASE1 PHC1 UAP1L1 PFDN5 HIF1AN CACNA2D2 PPTC7 IL18RAP DGCR8 CD300A SLTM TPCN2 TULP4 LLGL1 SETBP1 TFRC SNX9 SLC66A2 ACAA2 UNC119B NCAM1 TTC16 TCF25 RPL39 BTG2 PPIF RESF1 JADE1 MTMR3 ZNF800 RAD54L2 EMC3 JMJD1C TLE4 SLC25A29 SELL LEPROT TMOD2 ITPK1 COMMD6 IL1B FBXL16 ANAPC5 CARS2 TSPAN2 IKBIP MLLT11 DNAJB2 NBPF26 MYOM2 TPCN1 MYLIP MMGT1 ZC3H14 MS4A6A CEP19 CMTM2 SLA PATJ NRGN B4GALT5 NID1 CNOT2 ARSA RAP1GAP2 SULT1A4 GATA3 PAG1 SPG11 SPATA20 HK2 SLC22A4 DUSP2 IRF4 RSAD1 DGKQ APBA2 SGPP1 COQ8A THRAP3 FASTKD4 LRRC4 JUP SLK OXA1L SH3TC1 CIDEB GPBAR1 HDAC9 PIGK TOB2 SH2D2A TRIM22 DNTTIP1 SUCLG2 BAG1 BRPF1 ADRB2 TNRC18 ZNF865 RIN3 CREBRF ERGIC1 MAX SERF2 CD180 ISCU PRSS33 SAMD3 PPP1R3E PRF1 CNP AKAP10 DOK1 MAN1A1 RNASEL CCND3 EVI2A MCEMP1 SRC NOL4L BPGM RPL9 B4GALT3 RHOQ VIM ING5 CASP4 PACS1 MGAT4B CPD SNX30 PPP1R9B ABCA7 ZNF384 C10orf105 RIPOR1 ABCB1 TSPAN14 HLA-DQB1 ARHGEF2 N4BP1 LIMK1 SYNE3 GPR183 HAUS4 STAB1 C3AR1 SETDB1 NCALD KDM5D UBE2D1 SORBS3 MMS19 DDX39A GSE1 ZFAND5 CYP27A1 TMEM50B RFFL FCGR2A HNRNPD FTH1 ZNF76 SPIDR SESTD1 RGS2 NRBP1 RBM14 CC2D1B BID POLR2A RFX1 HDC TTC38 EPHB6 SPG21 MX1 UBXN2B KCNQ1 SAFB2 GTF3A PHF19 STXBP5 DLST POLE NPRL3 PABPC4 PCNX2 CD59 EMP3 STX11 NLRP6 EIF2AK1 POTEE PARVB TFEB FUT7 ADAM17 CD33 SACM1L DEFA3 PTGDR2 SIGLEC1 WDR6 DDX11 PIEZO1 CNOT11 NSFL1C NUAK2 HSDL2 F5 PPP1R12B LIPA CPPED1 ZNF266 PDLIM2 RANBP6 TRABD2A MT-CO3 RABGAP1L HIP1 TRPM6 SHARPIN FCRL5 ESRRA COG5 MIGA2 RIGI LRIG1 LILRA1 DSE PSMD6 FAM168A AZU1 FUCA1 CDK2AP2 TMTC1 PFKP SNX18 CORO7 TAF10 CD300C ECHDC2 PRKD2 RNF187 CNST SDHC PCIF1 PSMB8 KLF9 NEMF GZMA CRISPLD2 YWHAH SH2D1B STMN3 FOXJ2 B4GALT1 LARP7 SLU7 GRAP MRNIP MXRA7 PCED1A MAFB GRK5 ATP2B1 HADHB AMD1 MTHFD2 TRAM2 NAGK HPS5 SREBF2 CLEC10A ZNF33B SUPT20H CSGALNACT1 CARMIL2 CXXC5 WLS SCRN1 CYTIP SIPA1L1 SYTL2 DENND3 COX7C FCRL3 EML6 PRRG4 SBNO2 ANO9 RFX2 DDX56 PDPR IL1R2 LDB1 BRD4 SH3GLB2 SH2D3C SNX2 WDFY2 EOMES TTC3 TRIB2 TRAF1 EIF4E3 CD36 SMC4 ADAM15 NECTIN2 NT5C3A CYB561D1 CAST PIK3C3 TXNDC5 LSS SLC15A3 CHMP7 CCDC92 NSMAF POLR2J2 ENO2 TGFB1 FLCN HIF1A LLGL2 IFIT3 FAM13A APOBEC3B CCDC69 RAB44 FCGBP IL24 MYADM HVCN1 CSF2RA TARP ID2 RBM3 PPP1R18 DMTN TRIM27 KYNU POLR2J3 ZC3H7A CYTH4 GABARAPL1 BTNL8 INPP5D CACNA1I FAM219B SH3BP1 L3MBTL3 PLA2G4B MAPK14 PDZD4 PPP1R15A ATP6V0C EAPP CDS2 HGSNAT PDK4 MPI HCAR3 TAGAP ZNF683 CD274 LGALS3 ERCC1 C3orf62 CLEC12A SULT1A1 TBC1D8 GBP5 UPF2 ACOX1 ZNF385A TLR7 ITM2A CRYBG1 LTA4H NUP43 ATP2B4 MARK3 CRIP1 IER5 TBL1XR1 SHISA5 TRIB1 TTLL4 ADGRE5 GPCPD1 MT-ND4L USP53 PEAK3 OSBPL5 GLTP SECISBP2 FAXDC2 SNRPD2 GUK1 MS4A7 MDGA1 NUCB1 VPS8 COA1 TMEM140 DNAJC8 LEMD2 DPY19L3 AP4B1 APOBEC3G NPIPB3 RGS3 TESC B3GAT1 CFLAR ARPIN IFIT2 MLKL UBB ERICH1 C16orf54 UBE2A EEF2K ERN1 NBPF8 CXCL8 ATN1 ARSG PIGB HPSE MKRN1 GOLGA2 ERLIN1 CAPRIN2 PHACTR4 PPP5C MAF ARFGAP2 LSG1 SLC43A3 SLC15A4 NUCB2 LTF CCR7 GBP2 TSPAN32 SLC27A3 SCO2 HPS3 VHL CCDC57 LONP2 CCR4 ZC3H15 NUDT5 DBI SREBF1 ZNF107 PLBD1 RAB11FIP1 SLC25A20 TRIM8 FCMR HSPBAP1 PIGT DUSP6 PSME3IP1 SLC2A6 MCTP2 ECE1 USB1 SEC11A HIVEP1 PGM2 HAVCR2 SLFN13 MPP1 THADA IFI44 HSPA6 BAIAP3 HNRNPA2B1 SERTAD2 DEFA1 MYO18A WDR73 RHOT1 TET3 ABL1 NDST1 GZMK KDM5B IL5RA IGF1R SCPEP1 IL32 TAGLN2 PGGHG CHD3 CAMP UBE2O PRDM2 TUBA4A MAPK1 MCUB SLC7A7 GABPB1 IQGAP2 TRAPPC5 PSMA1 FAS MYO5A NCOA5 CDH23 MYBL1 SSBP3 RBBP5 REV1 TCP11L2 CFD PPM1F IDH2 ABCG1 FBXO9 CEACAM8 DNAH1 PLEK MMD PFKFB4 PSMB4 TCF7L2 CD86 IGSF6 LGALS9 ACAP1 XAF1 SENP7 WDR59 ALAD CPNE3 RNASE2 MT-CO2 LRRC75A SLC37A3 PEX6 IFITM1 CEP43 FBXO41 SMARCE1 SMG5 TSC22D1 GP1BB MT-CO1 SZT2 DHRS9 HLA-DRB5 TIGIT SGK1 PDCD4 CTNND1 ZSCAN18 CEACAM1 GZMH PLCG1 APBB1 PSTPIP2 TP53I11 BRD8 FLOT2 HCAR2 SARM1 PLAC8 AKAP19 FBXO7 DSC2 POU2F2 KIF21B PATL2 CCR5 GSTM1 GAS7 SLC5A3 AP2A2 GSR CCL5 CORO7-PAM16 RNASEH2B CXCR4 CIMAP1B LIMK2 RNF44 SERINC3 NGRN ILK LOC102724594 PLD4 CAT PLAGL2 TRIR GNG11 PDK1 DOK2 BLVRB ARMCX3 ABCF3 LGALS2 HSD17B4 SLC12A7 TPM4 SPOP FHIP2B COX5B KCTD5 KHDC4 LDLR TPST2 KIAA0319L ASCC2 GK H2AC6 SF3A3 TREML2 NIBAN2 PSMD1 AHCTF1 AP2A1 LINGO3 GMCL1 NFXL1 CLSTN3 DCAF15 EXOC1 TCL1A SH2D1A KRT72 IL2RB ADISSP PF4 ZNF592 TTC31 GIMAP7
